Gene lists read by software from the paper's tables and supplementary files (Rummagene). Names were converted to human gene symbols, whatever the organism studied; row order is not kept.

Genes (9): DCLRE1C, TDP1, PARP3, CTBP1, TP53BP1, APTX, MLH1, PMS1, RAD52
Column: main.nxml--Gene
Caption: top genes correlated with the survival outcome was presented as a table for clarity (**Table 5**)  Survival gene correlations and role in NHEJAPTXDCLRE1CPARP3PMS1TDP1CTBP1MLH1TP53BP1RAD52

Paper: PMC10558711
